Paper: PMC10565382
Gene lists read by software from the paper's tables and supplementary files (Rummagene). Names were converted to human gene symbols, whatever the organism studied; row order is not kept.

Column: CAC2-43-1097-s001.docx-1-Antibody
Caption: Osaka, Japan. Primer sequences for MFSD2A, TGFβ1, and COX2 are listed in Supplemental Table **S1**  Supporting Information  Click here for additional data file
Genes (36): SIGLEC1, CD86, ENTPD1, IL10, CD24, CD83, EOMES, MSR1, SELL, XCR1, LAG3, CD27, CD274, CD40, CD69, ITGAE, CD80, MRC1, HAVCR2, CXCR3, TIGIT, IL7R, CD19, GATA3, TBX21, PTPRC, CD4, KLRG1, ICOS, CD163, CCR2, HNF1A, CCR7, CD38, CD44, CX3CR1
